Paper: PMC13586781
Gene lists read by software from the paper's tables and supplementary files (Rummagene). Names were converted to human gene symbols, whatever the organism studied; row order is not kept.

Column: HUMU-2026-1806353-s001.docx-2-Gene_Name
Genes (12): ADCK2, DENND2A, HIPK2, KDM7A, MKRN1, MRPS33, NDUFB2, PARP12, RAB19, SLC37A3, TBXAS1, TMEM178B
